Paper: PMC2991609
Gene lists read by software from the paper's tables and supplementary files (Rummagene). Names were converted to human gene symbols, whatever the organism studied; row order is not kept.

Column: v1.xml-Table_2-Gene
Genes (9): ARHGAP24 MEIS1 NKX2-5 SOX5 WNT11 SCN5A TBX5 MYH6 SCN10A
